Source: Rummagene, which extracts columns of genes from supplementary tables. Genes are given as human symbols even where the study used another organism, and not in the table's order.

Genes (5): TSPO BPI LEPR HP BTN1A1
Column: fpsyg-13-866362.nxml--Constructs
Caption: Hair et al. (2011), 0.25, 0.50, and 0.75 denote small, medium, and large effects. **Table 6**  Adjusted R2 valueBPBPIBTOBRPBR

Paper: PMC8997332
